Source: Rummagene, which extracts columns of genes from supplementary tables. Genes are given as human symbols even where the study used another organism, and not in the table's order.

Genes (125): ACTB, ACTG1, AKIRIN2, AKT2, ANXA2, ARF1, ATP2A2, BMERB1, BMPR2, C14orf132, CALR, CANX, CAV1, CCN2, CD59, CDH5, CFL1, CLDN11, CMSS1, COL4A2, COX4I1, CRIP2, CTNNB1, DAZAP2, DBN1, DCTN2, DNAJC10, ELAVL1, EXTL3, FADS2, FAHD1, FKBP1A, FLNB, FMNL2, FOXK1, GATAD2A, GNAI2, GNG11, GPI, H2BC5, HHIP, HMGA1, HNRNPA2B1, HNRNPDL, HNRNPUL1, HSPG2, IFT54, LAMP1, LGALS1, MAP1B, MAP4, MAPRE2, MCAM, METTL9, MON1B, MSN, MT1E, MT2A, MYH9, MYL6, NRP1, P2RY11, PDLIM5, PFKL, PFN1, PHACTR4, PKM, PPDPF, PRDX6, PTMA, PXN, RACK1, RALA, RBBP7, RBM8A, RGS4, RHOB, RNASEK, RPL10, RPL13, RPL13A, RPL17, RPL17-C18orf32, RPL23A, RPL37A, RPL8, RPS2, RPS27L, S100A11, SCD, SERF2, SERPINE1, SFT2D2, SLC29A1, STRIP1, SYNPO, TGM2, THBS1, TKT, TM4SF1, TMEM107, TMEM248, TMEM63B, TMSB4X, TMT1A, TNFRSF10B, TPM4, TSPAN17, TTC7B, TTYH3, TUBA1B, TUBA1C, TUBB, TUBB6, TXNDC15, TXNDC5, U2AF1, UBB, UQCRH, VIM, WDR6, WDR74, YIPF5, YWHAG, ZNF90
Column: NIHMS1517855-supplement-Sup_Table_1.xlsx-S_Table-1-Gene_name
Caption: right after the stop codon or right before the polyadenylation site (Fig. 1b and, **Supplementary Table 1**)

Genes (124): ACTB, ACTG1, AKIRIN2, AKT2, ANXA2, ARF1, ATP2A2, BMERB1, BMPR2, C14orf132, CALR, CANX, CAV1, CCN2, CD59, CDH5, CFL1, CLDN11, CMSS1, COL4A2, COX4I1, CRIP2, CTNNB1, DAZAP2, DBN1, DCTN2, DNAJC10, ELAVL1, EXTL3, FADS2, FAHD1, FKBP1A, FLNB, FMNL2, FOXK1, GATAD2A, GNAI2, GNG11, GPI, H2BC5, HHIP, HMGA1, HNRNPA2B1, HNRNPDL, HNRNPUL1, HSPG2, IFT54, LAMP1, LGALS1, MAP1B, MAP4, MAPRE2, MCAM, METTL9, MON1B, MSN, MT1E, MT2A, MYH9, MYL6, NRP1, P2RY11, PDLIM5, PFKL, PFN1, PHACTR4, PKM, PPDPF, PRDX6, PTMA, PXN, RACK1, RALA, RBBP7, RGS4, RHOB, RNASEK, RPL10, RPL13, RPL13A, RPL17, RPL17-C18orf32, RPL23A, RPL37A, RPL8, RPS2, RPS27L, S100A11, SCD, SERF2, SERPINE1, SFT2D2, SLC29A1, STRIP1, SYNPO, TGM2, THBS1, TKT, TM4SF1, TMEM107, TMEM248, TMEM63B, TMSB4X, TMT1A, TNFRSF10B, TPM4, TSPAN17, TTC7B, TTYH3, TUBA1B, TUBA1C, TUBB, TUBB6, TXNDC15, TXNDC5, U2AF1, UBB, UQCRH, VIM, WDR6, WDR74, YIPF5, YWHAG, ZNF90
Column: NIHMS1517855-supplement-Sup_Table_1.xlsx-S_Table-1-Ensembl_Gene_ID
Caption: right after the stop codon or right before the polyadenylation site (Fig. 1b and, **Supplementary Table 1**)

Genes (51): ACTB, ACTG1, ACTR2, ANXA2, ATP2A2, BICD2, BMPR2, CCN2, CDH5, CLDN11, COL4A2, CTNNB1, DBN1, EFEMP1, EXTL3, FLNA, FMNL2, FSCN1, HSPG2, LGALS1, MAP1B, MAP4, MAPKAPK2, MAPRE2, MCAM, MSN, MYH9, MYL6, NRP1, PDLIM5, PFN1, PHACTR4, PXN, RALA, RGS4, RGS5, RHOB, SERPINE1, STMN1, SYNPO, THBS1, TIMP2, TPM4, TPT1, TUBA1C, TUBB, TUBB6, VCL, YWHAE, YWHAG, ZYX
Column: NIHMS1517855-supplement-Sup_Table_4.xlsx-S_Table-4-Genes
Caption: to assess post-transcriptional regulation mediated by 97 selected MREs within 51 different CAM 3’UTRs (**Supplementary Table 4**)

Paper: PMC6528464
